Paper: PMC2577062
Gene lists read by software from the paper's tables and supplementary files (Rummagene). Names were converted to human gene symbols, whatever the organism studied; row order is not kept.

Column: v1.xml-TABLE_1-Antibody
Genes (8): TRPC7 TRPC4 TRPC1 VIP TRPC3 TRPC5 TRPC6 NPY
